Paper: PMC5348371
Source: Rummagene, which extracts columns of genes from supplementary tables. Genes are given as human symbols even where the study used another organism, and not in the table's order.

Column: oncotarget-07-80990.nxml--Transcript_Name
Caption: ≥ 5 and greater expression than in EBVnGC and in EBVaGC adjacent tissue (Table **4**)  The FPKM expression levels of EBV target genes with the same expression pattern as SNHG8TRIM28EIF4A2NAP1L1PLD3RPL18ATRPM7
Genes (6): NAP1L1 PLD3 TRPM7 EIF4A2 TRIM28 RPL18A
